Paper: PMC4244157
Gene lists read by software from the paper's tables and supplementary files (Rummagene). Names were converted to human gene symbols, whatever the organism studied; row order is not kept.

Column: pone.0113308.s004.xlsx-Nanostring_probe-Customer_Identifier; pone.0113308.s004.xlsx-Nanostring_probe-Gene
Caption: Kit (CWBIO #CW0956, China) according to the manufacturer's protocol. The primers are listed in **Table S1**  Primers or probes used in all kinds of assays. Sheet “mouse qPCR”: The primers for realtime RT-PCR assays subjected on mouse spinal cord tissues with or without retinoic acid treatment. Sheet “Nanostring probe”: The probes used in NanoString nCounter detections subjected on human fetuses' brain or spinal cord tissues Sheet “mouse DNA methylation primer”: The primers for detection of DNA methylation level in mouse spinal cords by using MASSARRAY platform, in which “Watson” represents the primers are designed for Watson strand, “Crick” represents the primers are designed for Crick strand. Sheet “Human DNA methylation primer”: The primers for detection of DNA methylation level in human fetuses spinal cords by using MASSARRAY platform, in which “Watson” represents the primers are designed for Watson strand, “Crick” represents the primers are designed for Crick strand. Sheet “mouse ChIP-qPCR”: The primers for qPCR detection after ChIP assays in mouse spinal cord tissues. Sheet “Human ChIP-qPCR”: The primers for qPCR detection after ChIP assays in human fetuses's spinal cord tissues.(XLSX)  Click here for additional data file
Genes (5): MTA2, IGF2, TBP, GAPDH, KCNQ1
